Paper: PMC3954562
Source: Rummagene, which extracts columns of genes from supplementary tables. Genes are given as human symbols even where the study used another organism, and not in the table's order.

Column: pone.0090425.s006.docx-0-Gene_Symbol
Caption: Atlas (mouse.brain-map.org) we linked the 20% of these 247 genes to possible brain regions (**Table S4**)  The brain regions enriched by the genes mined by present study relevant to “Neurological disease”, “Nervous system development and function”, “Inflammatory response” and “Cell death”. (DOCX)  Click here for additional data file
Genes (31): FSTL5, SORCS1, SORL1, SLC8A3, EGR1, PDYN, WNT7B, NTRK3, PRKCD, KCNJ5, SLC5A7, SLIT1, DPYSL5, FOXP2, CNR1, THRB, KCNJ6, NGFR, CALCB, PLEKHG1, NOS1, SLC18A3, ADRA1D, GABRG3, GRID2, KCNQ5, MEIS2, GNAL, APBA1, KCNC3, SLC17A6

Column: pone.0090425.s003.docx-0-Gene_symbol
Caption: using primers purchased from Fisher Scientific, Inc, PA using their Solaris gene expression assay (**Table S1**)  List of primers and probes used in qPCR assay. (DOCX)  Click here for additional data file
Genes (5): BDNF, MMP9, SOD1, FKBP5, NOS1

Column: pone.0090425.pdf-3-Unnamed_4
Genes (48): PLEKHG1, GRID2, ASCL1, CAPNS1, MPZ, ADRB2, KLF12, SMTN, DLG2, SCAMP5, CBS, SPOCK1, COLGALT2, GNG7, KCNJ6, ARR3, NFATC2, DRD5, NOS1, ITGAM, HECW1, GABRG3, SCD, HAPLN1, RELA, NKAIN3, B3GALT4, TNNT1, SORCS1, KCTD17, CACNA1D, APBA1, AIMP2, ZNF385B, RPSA, FGF14, PRKCD, CNP, LRP3, GNAL, ADRA1D, SGCZ, KCNA5, KCNIP1, CIITA, CTSD, BCL2L1, KIRREL3

Column: pone.0090425.pdf-4-Unnamed_1
Genes (35): GPR158, TNF, EGR1, FGF2, RBM28, ITPR2, PRL, MEIS2, GNAT2, KRT76, RPS4X, ACSL4, APOC2, IL1B, SOD1, CACNA1S, OPRD1, EGR2, PRKX, GALM, TFF2, CASP4, PIP4P2, GRHL2, KLHL6, IL10, PKD1L2, GABRA5, KCNMB3, E2F7, TSHZ3, MAPK8, SLC2A9, RAD54L, TSHZ1

Column: pone.0090425.pdf-5-Gene_symbol
Genes (48): HEYL, NGFR, DOK5, CHRM3, WNT7B, CCR5, HCRTR1, GJB1, CHL1, ASCL1, PCDH8, SLC5A7, VWC2, EDN3, GRM2, DLG2, CDK5R2, NEUROD6, GPR6, NKX2-2, SNCG, NTRK3, PPP1R1B, TNR, CHRNB3, SLC8A3, THRB, AXIN1, KIT, SLC6A4, GRM7, SLIT1, SOX10, GRIN2A, LZTS1, BMP6, SLC18A3, MAG, WNT7A, ATOH7, CACNA1A, LAMA1, NTSR1, CNR1, DPYSL5, NINJ1, SHC3, NLGN1

Column: pone.0090425.pdf-6-Gene_symbol
Genes (34): MCOLN3, TNF, KCTD11, LDB1, RELA, BCL2L1, WNT9B, UNC119, LHX2, GIPC1, MAPK8, GRID2, ROCK1, EGR2, GDF6, PRKCD, MPZ, DRD5, HGF, NOS1, ERCC2, APBA1, KCNIP1, FGF2, NFATC2, NOS2, EMX1, ADRB2, CNP, GABRA5, LRRC4C, ALK, GFRA2, IL1B

Column: pone.0090425.s007.docx-0-Gene_Symbol
Caption: the respective parent terms. Together, they shared 34 genes; 23 of these were suppressed (**Table S5**)  The genomic candidates associated with apoptosis (Apop) and immune response (ImRes). The genes are identified by the Entrez IDs and gene symbols. The log ratio indicates the log1.5 transformed of the average transcriptomic expressions from FD-/SD-fed mice.(DOCX)  Click here for additional data file
Genes (102): HLA-DQA1, CCR5, CIITA, FCER2, KIT, CD244, NR0B2, SOD1, CCR9, VNN1, EDN3, CYSLTR1, PPARD, BCL2L1, PRKX, CD28, PDCD1, NFATC2, CTSE, TNFSF14, IL1B, CALCB, TG, CD3G, SFTPA1, CASP4, RUNX1T1, TRAF1, DNTT, NOS2, CD7, CHEK1, OPRD1, CD48, CST7, ITPR2, EGR2, ROCK1, ALK, MPZ, CTSV, NLRC3, IL19, TNF, SERPING1, BLOC1S3, NLRX1, CLEC5A, LBP, KLKB1, DLL4, FYB1, PGLYRP2, IL25, NGFR, CSF2, FGF2, LSP1, WAS, F12, KRT1, F10, CNR1, CD5, TACR1, CTSD, IK, PRKCD, CD2, SOD3, DCT, CD80, RELA, PGF, CD4, CD226, IFI44L, ITGAM, FMOD, HGF, BAD, HPS1, IL10, BACH2, PDPK1, EGR1, GJA4, ADRB2, CXCL11, AOAH, KMT2E, CCR8, KL, MOG, CHIT1, NTRK3, MAPK8, CXCL3, PRL, BMP6, PRF1, IL27RA
